Paper: PMC5549366
Source: Rummagene, which extracts columns of genes from supplementary tables. Genes are given as human symbols even where the study used another organism, and not in the table's order.

Column: 12862_2017_1032_MOESM3_ESM.docx-3-Name
Caption: buffers. Because museum DNA typically is fragmented, additional primers to amplify from 150 to **3**  ᅟ(DOCX 2760 kb)
Genes (6): PLEKHM1, C2, BAG6, C4A, PRB3, C3
